Paper: PMC9830641
Gene lists read by software from the paper's tables and supplementary files (Rummagene). Names were converted to human gene symbols, whatever the organism studied; row order is not kept.

Column: pr2c00551_si_005.xlsx-proteinGroups_exp1-Gene_names
Caption: pr2c00551_si_005.xlsx
Genes (401): ACTG1, ACTN1, ACTN4, ADAM10, ADAM17, ADAM19, ADAM9, ADM, AGRN, AHCY, AHNAK, AK2, ALB, ALCAM, ALYREF, ANKRD30A, ANXA1, APLP2, APOC3, APOD, APP, AREG, ARG1, ATP1B3, AZGP1, B2M, B4GALT1, B4GALT4, BICD2, BMP1, BMP4, BMP7, BRSK1, BTF3, C1GALT1C1, C6orf15, CA12, CA6, CA9, CACHD1, CALML5, CALU, CANT1, CAP1, CASP14, CAT, CCK, CCL20, CCL24, CCN2, CDCP1, CDH1, CDH17, CDH3, CEMIP, CFB, CHI3L1, CHID1, CILP2, CLIC1, CLSTN1, CLSTN2, CLSTN3, CLTC, CLU, COCH, COL17A1, COL1A1, COL1A2, COL3A1, COL4A2, COL6A1, CPE, CRIM1, CST3, CST6, CTNNA1, CTNNB1, CTSB, CTSH, CTSS, CTSZ, CXCL1, CXCL2, CXCL3, DAG1, DCD, DDN, DDR1, DDX17, DHX9, DKK1, DKK3, DKK4, DMKN, DNAJB11, DPYS, DSC1, DSG1, DSG2, ECM1, EDN1, EEF1G, EEF2, EFNA1, EFNA3, EFNB1, EIF4EBP2, ENO1, EPCAM, EPHA2, EPHA4, EPHB3, EREG, ERH, ERP44, EWSR1, F11R, FABP1, FABP5, FAM3C, FAM3D, FAT1, FBLN1, FGF19, FGFBP1, FGFRL1, FLG, FLG2, FMOD, FRAS1, FSCN1, FSTL3, FUBP1, FUS, GALNT1, GALNT10, GALNT2, GALNT6, GCNT3, GDF15, GDI2, GGH, GLG1, GM2A, GPC1, GPX3, GRN, GSN, GSTP1, H1-0, HLA-A, HLA-B, HLA-C, HMGB1, HNRNPAB, HNRNPC, HRNR, HSP90AB1, HSPD1, HSPG2, HTRA1, HYOU1, IGF2BP3, IGFBP1, IGFBP2, IGFBP3, IGFBP4, IGFBP6, IGFBPL1, IL1R2, ILF3, ITGB4, JAG1, JUP, KHSRP, KIAA0319L, KLK10, KLK11, KLK6, KLK7, KLK8, KPRP, KRT1, KRT10, KRT13, KRT14, KRT16, KRT17, KRT18, KRT19, KRT2, KRT4, KRT5, KRT6A, KRT6B, KRT6C, KRT72, KRT78, KRT8, KRT80, KRT9, LAMA1, LAMA3, LAMA5, LAMB1, LAMB2, LAMB3, LAMC1, LAMC2, LASP1, LDHB, LDLR, LFNG, LGALS3BP, LGALS4, LGMN, LIPG, LMAN2, LMNA, LSR, LTBP1, LTBP3, LTBP4, LYZ, MAN1A1, MAT2A, MDH2, MDK, MELTF, MEP1A, MET, METRNL, MFAP2, MFGE8, MGAT5, MICB, MIF, MINPP1, MMP1, MMP10, MMP14, MMP15, MMP7, MSLN, NBL1, NCAM2, NECTIN1, NECTIN2, NELL1, NEO1, NID1, NONO, NOTCH2, NOTUM, NPC2, NPM1, NRCAM, NUCB1, NUCKS1, NUCLEOLIN, OAF, OS9, P4HB, PABPN1, PAM, PARP1, PCBP1, PCBP2, PCDH1, PCMT1, PCNA, PCSK5, PCSK9, PDGFB, PDIA3, PFN1, PGD, PHF2, PI3, PIGR, PKP1, PLAT, PLAU, PLOD1, PLTP, PNN, POF1B, PPL, PRAP1, PRDX1, PRNP, PRSS22, PSAP, PSAPL1, PSMA6, PSMB1, PSMB6, PTGES3, PTGFRN, PTK7, PUF60, PVR, PXDN, QPCT, QSOX1, RACK1, RARRES1, RB1CC1, RBP4, RCN2, REG4, REN, RIC8A, RNASET2, RPLP2, RPS28, RUVBL1, S100A10, S100A16, S100A4, S100A8, S100A9, S100P, SBSN, SCG5, SDCBP, SDF2L1, SDF4, SEMA3A, SEMA3B, SEMA3C, SEMA3F, SEMA5A, SEMA7A, SERF2, SERPINA1, SERPINA11, SERPINB12, SERPINE1, SERPINE2, SERPINF1, SERPINI1, SF1, SF3B4, SFN, SFPQ, SGCE, SLIT1, SLPI, SMOC1, SMOC2, SNX31, SOD3, SORL1, SPINT1, SPINT2, SPON1, SPRING1, SPTBN2, SRPX2, SRRM1, SRSF1, ST14, STAT3, STC2, STMN2, STRADA, SYNCRIP, SYNE1, TAGLN2, TALDO1, TCN2, TF, TFF2, TFPI, TGFBI, TGM3, THBS1, TIMP1, TIMP2, TIMP4, TINAGL1, TMED4, TNFRSF11B, TNFRSF12A, TNFSF15, TPT1, TWSG1, TXN, TXNRD1, U2AF2, UXS1, VEGFA, VWA1, VWA2, WASHC3, XYLT1, YWHAG, YWHAQ, YWHAZ

Column: pr2c00551_si_005.xlsx-proteinGroups_exp2-Gene_names
Caption: pr2c00551_si_005.xlsx
Genes (617): ABCC12, ACOT12, ACTG1, ACTN1, ACTN4, ACVR1B, ADAM10, ADAM19, ADAM9, ADM, AGRN, AHCY, AHNAK, AK2, ALB, ALCAM, ALDOC, ALYREF, ANKRD30A, ANXA1, ANXA10, ANXA11, AP2A1, APLP2, APOC1, APOC3, APOD, APP, AREG, ARG1, ARID1B, ASPH, ATP1B3, ATXN3, AZGP1, B2M, B4GALT1, B4GALT4, BAG3, BAZ1A, BICC1, BICD2, BMP1, BMP4, BMP7, BNIP1, BPIFB1, BRSK1, BTF3, BUB1B, BUB3, C1GALT1C1, C2orf80, C6orf15, CA12, CA4, CA6, CA9, CACHD1, CALCA, CALML5, CALU, CAND1, CANT1, CAP1, CAPRIN1, CAPSL, CAPZB, CASP14, CAT, CBR1, CBX3, CCDC144A, CCDC6, CCK, CCL20, CCL24, CCN2, CCT3, CCT4, CCT6A, CCT6B, CCT7, CCT8, CDC42, CDCP1, CDH1, CDH17, CDH3, CEMIP, CFAP74, CFB, CGNL1, CHI3L1, CHID1, CHMP4B, CLIC1, CLINT1, CLSPN, CLSTN1, CLSTN3, CLTC, CLU, CNBP, COA8, COCH, COL17A1, COL1A1, COL1A2, COL24A1, COL4A2, COL6A1, COPS3, CORO1C, CPE, CRIM1, CRIP1, CROCC, CST3, CST6, CSTA, CSTB, CTNNA1, CTNNB1, CTSC, CTSH, CTSS, CX3CL1, CXCL1, CXCL2, CXCL3, CXCL5, DAG1, DCD, DDR1, DDX1, DDX17, DHRS1, DHX15, DHX9, DKK1, DKK3, DKK4, DMKN, DNAI7, DNAJA1, DNAJA2, DNAJB1, DNAJB11, DNAJC7, DPYSL2, DSC1, DSC3, DSG1, DSG2, EBF4, ECM1, EDC4, EDN1, EEF1D, EEF1G, EEF2, EFCAB7, EFNA1, EFNB1, EHD4, EIF4EBP2, EIF4G3, ELAVL1, ELOB, EMC10, EML1, ENO1, EPCAM, EPHA2, EPHA7, EPHB3, EREG, ERGIC2, ERH, ERP44, ESD, ETF1, EWSR1, EXOC3L2, F11R, F3, FABP1, FABP5, FAM3C, FAM3D, FASN, FAT1, FBP1, FGF19, FGFBP1, FKBP4, FLG, FLG2, FLNA, FRAS1, FSCN1, FSTL3, FUBP1, FURIN, FUS, FUT8, FZD6, G3BP2, GAL, GALNT1, GALNT10, GALNT2, GALNT6, GAS6, GDF15, GDI2, GGH, GLA, GLG1, GLOD4, GM2A, GPC1, GPX3, GRAMD4, GRB2, GRHPR, GRIK2, GRN, GSDMA, GSN, GSTP1, GULP1, H1-0, H1-5, HAGH, HBB, HEXB, HEXIM1, HINT1, HLA-A, HLA-B, HLA-C, HLA-DRB1, HNRNPAB, HNRNPH1, HRNR, HS6ST1, HSP90AB1, HSPD1, HSPG2, HSPH1, IDI1, IGFBP1, IGFBP2, IGFBP3, IGFBP4, IGFBPL1, IGFL1, IL1R2, IL21, ILF3, INSYN1, INTS13, IQSEC3, ITGB4, ITM2B, JAG1, JUP, KATNAL2, KCTD8, KHSRP, KIAA0319L, KIFAP3, KIFC1, KIT, KLK10, KLK11, KLK6, KLK7, KLK8, KPLCE, KPNB1, KPRP, KRT1, KRT10, KRT13, KRT14, KRT16, KRT17, KRT18, KRT19, KRT2, KRT20, KRT23, KRT3, KRT4, KRT5, KRT6A, KRT6B, KRT6C, KRT71, KRT76, KRT78, KRT8, KRT80, KRT84, KRT9, LAMA1, LAMA3, LAMA5, LAMB1, LAMB2, LAMB3, LAMC1, LAMC2, LANCL2, LASP1, LDHB, LDLR, LFNG, LGALS1, LGALS3BP, LGALS4, LGALS7, LGMN, LIPG, LMAN2, LMNA, LPL, LRRK2, LSR, LTBP1, LTBP4, LYZ, MAD1L1, MAGI3, MAN1A1, MAPK1IP1L, MAST1, MAT2A, MBNL1, MDH2, MED18, MELTF, MET, METRNL, MFAP2, MFGE8, MGAT5, MICB, MIF, MINPP1, MMP1, MMP10, MMP14, MMP15, MMP3, MMP7, MSLN, MTCL2, MXD3, MYH9, MYL6, MYO5A, NAA38, NAP1L3, NASP, NBL1, NCAM2, NCAPD3, NDUFS5, NECTIN1, NECTIN2, NELL1, NEO1, NHERF1, NIP7, NME6, NOC3L, NOG, NONO, NOS3, NOTUM, NPC2, NPNT, NRCAM, NUCB1, NUCLEOLIN, NUTF2, OAF, OGA, OS9, P4HB, PA2G4, PABPN1, PACSIN2, PAM, PARP1, PCBP1, PCDH1, PCDHGC3, PCMT1, PCNA, PCSK5, PCSK6, PCSK9, PDCD5, PDE4B, PDGFB, PDIA3, PDLIM5, PFDN1, PFDN2, PFN1, PGD, PI3, PIGR, PIN4, PLAT, PLAUR, PLCB4, PLEC, PLIN3, PLK3, PLOD1, PLS1, PLTP, PLXNB2, PNN, POF1B, POLR1F, PPP4R1, PRAP1, PRDX1, PREX1, PRNP, PRPF40A, PRSS22, PSAP, PSAPL1, PSAT1, PSMA3, PSMA5, PSMB1, PSMB7, PSMD9, PSME1, PTGES3, PTGFRN, PTK7, PTPDC1, PTPN23, PUF60, PVR, PXDN, QPCT, QSOX1, RAB14, RAB7A, RACK1, RAN, RANBP1, RARRES1, RBAK, RBMX, RBP4, REG4, REN, RIPK2, RNASET2, RNF114, ROCK2, RP1L1, RPA1, RPL29, RPLP2, RPS18, RTP3, RUVBL1, S100A10, S100A14, S100A16, S100A4, S100A9, S100P, SBSN, SCG5, SCNN1D, SDCBP, SDF4, SEMA3A, SEMA3B, SEMA3C, SEMA4C, SEMA5A, SEMA7A, SEMG1, SEMG2, SERF2, SERPINA1, SERPINA11, SERPINA3, SERPINB12, SERPINB5, SERPINE1, SERPINE2, SERPINI1, SETD4, SF1, SF3A3, SF3B1, SFN, SFPQ, SGCD, SGCE, SHANK1, SLC25A25, SLC39A10, SLC44A1, SLC9A5, SLPI, SMOC1, SNRPC, SNRPF, SOD3, SOX5, SPINT1, SPINT2, SPON1, SPRING1, SPTBN1, SPTBN2, SRPX2, SRRM1, SSH3, ST14, STC2, STMN1, STMN2, STRADA, STRAP, TAGLN2, TALDO1, TAPBPL, TARS1, TBC1D10C, TBCA, TCN2, TES, TEX9, TF, TFF1, TFF2, TFPI, TGFBI, TGM1, TGM3, THBS1, TIMM13, TIMP1, TIMP2, TIMP3, TIMP4, TINAGL1, TLN1, TMED10, TMED4, TMEM59, TMSB10, TMSB4X, TNFRSF11B, TNFRSF12A, TOM1, TP73, TPM2, TPT1, TRAF3IP2, TRANK1, TRIR, TRPA1, TSC22D1, TSSK4, TUBGCP2, TWSG1, TXN, TXNRD1, U2AF2, UBAP2L, UBE2I, UBE2S, UBL5, UBR2, ULBP3, UXS1, VEGFA, VIL1, VWA1, VWA2, WASHC3, WASHC5, WDR62, XRCC5, XRCC6, XYLT1, YTHDF2, YTHDF3, YWHAG, YWHAH, YWHAQ, YWHAZ, ZC3H12C, ZNF226, ZNF418, ZNF831, ZNF852, ZSCAN5B

Column: pr2c00551_si_005.xlsx-Exp1_ratios-Gene_names
Caption: pr2c00551_si_005.xlsx
Genes (504): ACTA1, ACTB, ACTG1, ACTN1, ACTN4, ADAM10, ADAM17, ADAM19, ADAM9, ADM, AGO3, AGRN, AHCY, AHNAK, AK2, ALCAM, ALDOA, ALYREF, ANG, ANKRD30A, ANXA1, ANXA2, AOC1, APLP2, APOC3, APOD, APP, AREG, ARF1, ARG1, ARHGDIA, ARPC4, ART4, ATP1B3, ATP6AP1, AZGP1, B2M, B4GALT1, B4GALT4, BCAM, BICD2, BMP1, BMP4, BMP7, BRSK1, BTF3, C1GALT1C1, C6orf15, CA12, CA2, CA6, CA9, CACHD1, CALM2, CALML5, CALR, CALU, CANT1, CAP1, CASP14, CAT, CCDC80, CCK, CCL15, CCL20, CCL24, CCN2, CD74, CDCP1, CDH1, CDH17, CDH3, CDK17, CEMIP, CFAP44, CFB, CFD, CFL1, CHI3L1, CHID1, CILP2, CKB, CLIC1, CLSTN1, CLSTN2, CLSTN3, CLTC, CLU, COCH, COL17A1, COL1A1, COL1A2, COL4A2, COL6A1, CPE, CRIM1, CST3, CST6, CTNNA1, CTNNB1, CTSB, CTSD, CTSH, CTSL, CTSS, CTSV, CTSZ, CXCL1, CXCL2, CXCL3, DAG1, DCD, DDN, DDR1, DDX17, DDX5, DHX9, DKK1, DKK3, DKK4, DNAJB11, DPYS, DSC1, DSC2, DSG1, DSG2, DSP, ECM1, EDN1, EEF1A1, EEF1G, EEF2, EFNA1, EFNA3, EFNB1, EIF3H, EIF4EBP2, EIF5A, ENO1, EPCAM, EPHA2, EPHA4, EPHB2, EPHB3, EREG, ERH, ERP44, EWSR1, EZR, F11R, FABP1, FABP5, FAM3C, FAM3D, FAT1, FBLN1, FGF19, FGFBP1, FGFRL1, FLNB, FMOD, FN1, FRAS1, FSCN1, FSTL3, FUBP1, FUS, FUT6, GALNT1, GALNT10, GALNT2, GALNT6, GANAB, GAPDH, GAS6, GCNT1, GCNT3, GDF15, GDI2, GGH, GLG1, GM2A, GPC1, GPX3, GRN, GSTP1, H1-0, H1-2, H2AC12, H2BC5, H3-3B, H4C8, HINT1, HLA-A, HLA-B, HLA-C, HMGB1, HNRNPA1, HNRNPA2B1, HNRNPAB, HNRNPC, HNRNPD, HNRNPF, HNRNPH1, HNRNPK, HSP90AA1, HSP90AB1, HSPA1A, HSPA5, HSPA6, HSPA8, HSPD1, HSPG2, HTRA1, HYOU1, IDH1, IGF2BP3, IGFBP1, IGFBP2, IGFBP3, IGFBP4, IGFBP6, IGFBPL1, IL1R2, ILF3, ITGB4, JAG1, JUP, KHSRP, KIAA0319L, KLK10, KLK11, KLK6, KLK7, KLK8, KPRP, KRT1, KRT18, KRT19, KRT2, KRT6B, LAMA1, LAMA3, LAMA5, LAMB1, LAMB2, LAMB3, LAMC1, LAMC2, LASP1, LCN1, LCN2, LDHA, LDHB, LDLR, LFNG, LGALS3, LGALS3BP, LGALS4, LGMN, LIPG, LMAN2, LMNA, LOC102723407, LRG1, LSR, LTBP1, LTBP3, LTBP4, LYZ, MAN1A1, MAT2A, MDH2, MDK, MELTF, MEP1A, MET, METRNL, MFAP2, MFGE8, MGAT5, MIA, MICA, MICB, MIF, MINPP1, MMP1, MMP10, MMP14, MMP15, MMP7, MSLN, MYL12A, NACA, NBL1, NCAM2, NECTIN1, NECTIN2, NELL1, NEO1, NID1, NME2, NOMO3, NONO, NOTCH2, NOTUM, NPC2, NPM1, NRCAM, NRP1, NRP2, NUCB1, NUCB2, NUCKS1, NUCLEOLIN, NUDC, OAF, OS9, P4HB, PABPC1, PABPN1, PAM, PARK7, PARP1, PCBP1, PCBP2, PCDH1, PCMT1, PCNA, PCSK5, PCSK9, PDCD6IP, PDGFB, PDIA3, PDIA4, PEBP1, PFN1, PGAM1, PGD, PGK1, PHF2, PI3, PIGR, PKM, PKP1, PLAT, PLAU, PLOD1, PLOD3, PLSCR4, PLTP, PNN, PNP, POF1B, PPA1, PPIA, PPIB, PPL, PRAP1, PRDX1, PRDX2, PRNP, PRSS22, PSAP, PSAPL1, PSMA6, PSMB1, PSMB6, PTGES3, PTGFRN, PTK7, PTPRF, PTPRK, PUF60, PVR, PXDN, QPCT, QSOX1, RAB1A, RAC1, RACK1, RARRES1, RB1CC1, RBMX, RBP4, RCN1, RCN2, REG4, REN, RIC8A, RNASET2, RPLP2, RPS28, RUVBL1, S100A10, S100A11, S100A16, S100A4, S100A7, S100A8, S100A9, S100P, SBSN, SCG5, SDC4, SDCBP, SDF2L1, SDF4, SEMA3A, SEMA3B, SEMA3C, SEMA3F, SEMA4B, SEMA5A, SEMA7A, SERBP1, SERF2, SERPINA1, SERPINA11, SERPINB1, SERPINB12, SERPINE1, SERPINE2, SERPINI1, SF1, SF3B4, SFN, SFPQ, SGCE, SH3BGRL3, SLIT1, SLPI, SMOC1, SMOC2, SNX31, SOD3, SORL1, SPINT1, SPINT2, SPON1, SPRING1, SPTBN2, SRP9, SRPX2, SRRM1, SRSF1, ST13, ST14, STAT3, STC2, STIP1, STMN2, STRADA, SUMO2, SYNCRIP, SYNE1, SYNJ2BP-COX16, TAGLN2, TALDO1, TBC1D26, TCN2, TCOF1, TF, TFF2, TFPI, TGFBI, TGM3, TIMP1, TIMP2, TIMP4, TINAGL1, TKT, TMED4, TNC, TNFRSF11B, TNFRSF12A, TNFSF15, TPI1, TPM3, TPT1, TUBA1C, TUBB4B, TWSG1, TXN, TXNRD1, U2AF2, UBB, UBE2N, UFD1, ULBP2, ULBP3, UXS1, VCL, VCP, VEGFA, VWA1, VWA2, WASHC3, XYLT1, YWHAB, YWHAE, YWHAG, YWHAQ, YWHAZ

Column: pr2c00551_si_005.xlsx-Exp2_ratios-Gene_names
Caption: pr2c00551_si_005.xlsx
Genes (789): ABCC12, ACOT12, ACOT7, ACTA1, ACTB, ACTG1, ACTN1, ACTN4, ACVR1B, ADAM10, ADAM19, ADAM9, ADGRB2, ADM, ADRM1, AGRN, AHCY, AHNAK, AK2, ALCAM, ALDH1A1, ALDOA, ALDOC, ALYREF, ANG, ANKRD30A, ANXA1, ANXA10, ANXA11, ANXA2, AOC1, AP2A1, APLP2, APOC1, APOC3, APOD, APP, ARCN1, AREG, ARF1, ARG1, ARHGDIA, ARID1B, ARPC4, ART4, ASPH, ATP1B3, ATP6AP1, ATXN3, AZGP1, B2M, B4GALT1, B4GALT4, BAG3, BAZ1A, BCAM, BICC1, BICD2, BMP1, BMP4, BMP7, BNIP1, BPIFB1, BRSK1, BSG, BTF3, BUB1B, BUB3, C1GALT1C1, C2orf80, C3, C6orf15, CA12, CA2, CA4, CA6, CA9, CACHD1, CALCA, CALM3, CALML5, CALR, CALU, CAND1, CANT1, CAP1, CAPG, CAPRIN1, CAPSL, CAPZB, CASP14, CAT, CBR1, CBX3, CCDC144A, CCDC6, CCK, CCL15, CCL20, CCL24, CCN2, CCN3, CCT3, CCT4, CCT5, CCT6A, CCT6B, CCT7, CCT8, CD74, CDC42, CDCP1, CDH1, CDH17, CDH3, CEACAM5, CEMIP, CEP112, CFAP74, CFB, CFD, CFL1, CGNL1, CHI3L1, CHID1, CHMP4B, CLIC1, CLINT1, CLSPN, CLSTN1, CLSTN3, CLTC, CLU, CNBP, COA8, COCH, COL17A1, COL1A1, COL1A2, COL24A1, COL4A2, COL6A1, COPS3, CORO1C, CPE, CRAMP1, CRIM1, CRIP1, CROCC, CSRP1, CST3, CST6, CSTA, CSTB, CSTF2, CTNNA1, CTNNB1, CTSA, CTSB, CTSC, CTSD, CTSH, CTSL, CTSS, CTSV, CUX1, CX3CL1, CXCL1, CXCL2, CXCL3, CXCL5, DAG1, DAZAP1, DCD, DDAH2, DDR1, DDX1, DDX17, DDX39B, DDX5, DHRS1, DHX15, DHX9, DKK1, DKK3, DKK4, DNAI7, DNAJA1, DNAJA2, DNAJB1, DNAJB11, DNAJB9, DNAJC7, DPYSL2, DSC1, DSC2, DSC3, DSG1, DSG2, DSP, DSTN, DYNLRB2, EBF4, ECM1, EDC4, EDN1, EEF1A1, EEF1D, EEF1G, EEF2, EFCAB7, EFNA1, EFNB1, EHD4, EIF3H, EIF4A1, EIF4EBP2, EIF4G3, EIF5A, ELAVL1, ELOB, EMC10, EML1, ENO1, EPCAM, EPHA2, EPHA7, EPHB2, EPHB3, ERC1, EREG, ERGIC2, ERH, ERP44, ESD, ETF1, EWSR1, EXOC3L2, EZR, F11R, F3, FABP1, FABP5, FAM3C, FAM3D, FASN, FAT1, FBP1, FGF19, FGFBP1, FKBP1A, FKBP4, FLG, FLNA, FLNB, FN1, FRAS1, FSCN1, FSTL3, FUBP1, FURIN, FUS, FUT6, FUT8, FZD6, G3BP1, G3BP2, GAL, GALNT1, GALNT10, GALNT2, GALNT6, GANAB, GAPDH, GAS6, GCNT1, GDF15, GDI2, GGH, GLA, GLG1, GLOD4, GLUL, GM2A, GNB2, GOLGA6L4, GOLM1, GPC1, GPX3, GRAMD4, GRB2, GRHPR, GRIK2, GRN, GSDMA, GSPT1, GSTK1, GSTP1, GULP1, H1-0, H1-4, H1-5, H2AZ2, H2BC5, H3-3B, H4C8, HAGH, HBB, HEXB, HEXIM1, HINT1, HLA-A, HLA-B, HLA-C, HLA-DRB1, HMGB1, HNRNPA1, HNRNPA2B1, HNRNPAB, HNRNPC, HNRNPD, HNRNPF, HNRNPH1, HNRNPK, HNRNPM, HNRNPU, HS6ST1, HSP90AA1, HSP90AB1, HSPA1A, HSPA5, HSPA6, HSPA8, HSPA9, HSPB1, HSPD1, HSPG2, HSPH1, IDH1, IDI1, IGFBP1, IGFBP2, IGFBP3, IGFBP4, IGFBPL1, IGFL1, IL1R2, IL21, ILF3, INS, INSYN1, INTS13, IQSEC3, ITGB4, ITM2B, JAG1, JUP, KATNAL2, KCTD8, KHSRP, KIAA0319L, KIFAP3, KIFC1, KIT, KLK10, KLK11, KLK6, KLK7, KLK8, KPLCE, KPNB1, KPRP, KRABD3, KRT14, KRT18, KRT6B, KRT76, LAMA1, LAMA3, LAMA5, LAMB1, LAMB2, LAMB3, LAMC1, LAMC2, LANCL2, LARP7, LASP1, LCN1, LCN2, LDHA, LDHB, LDLR, LFNG, LGALS1, LGALS3, LGALS3BP, LGALS4, LGALS7, LGMN, LIPG, LMAN2, LMNA, LOC102723407, LPL, LRRK2, LSR, LTBP1, LTBP4, LYZ, MAD1L1, MAGI3, MAN1A1, MAPK1IP1L, MAST1, MAT2A, MBNL1, MDH1, MDH2, MED18, MELTF, MET, METRNL, MFAP2, MFGE8, MGAT5, MIA, MICA, MICB, MIF, MINPP1, MMP1, MMP10, MMP14, MMP15, MMP3, MMP7, MSLN, MST1, MT1X, MTCL2, MXD3, MYH9, MYL12A, MYL6, MYO5A, NAA38, NACA, NAP1L3, NASP, NBL1, NCAM2, NCAPD3, NDUFS5, NECTIN1, NECTIN2, NEDD8, NELL1, NEO1, NHERF1, NIP7, NME1-NME2, NME6, NOC3L, NOG, NOMO3, NONO, NOS3, NOTUM, NPC2, NPM1, NPNT, NRCAM, NRP2, NUCB1, NUCB2, NUCLEOLIN, NUDC, NUTF2, OAF, OGA, OR2T34, OS9, P4HB, PA2G4, PABPC1, PABPN1, PACSIN2, PAM, PARK7, PARP1, PCBP1, PCBP2, PCDH1, PCDHGC3, PCMT1, PCNA, PCSK5, PCSK6, PCSK9, PDCD5, PDCD6IP, PDE4B, PDGFB, PDIA3, PDIA4, PDLIM1, PDLIM5, PEBP1, PFDN1, PFDN2, PFN1, PGAM1, PGD, PGK1, PHPT1, PI3, PIGR, PIN4, PKM, PLAT, PLAU, PLAUR, PLCB4, PLEC, PLIN3, PLK3, PLOD1, PLOD3, PLS1, PLSCR4, PLTP, PLXNB2, PNN, PNP, POF1B, POLR1F, PPA1, PPIA, PPIB, PPP1CB, PPP4R1, PRAP1, PRDX1, PRDX2, PRDX5, PRDX6, PREX1, PRNP, PRPF40A, PRSS22, PSAP, PSAPL1, PSAT1, PSMA1, PSMA3, PSMA5, PSMB1, PSMB7, PSMD9, PSME1, PTCD1, PTGES3, PTGFRN, PTK7, PTPDC1, PTPN23, PTPRF, PTPRK, PUF60, PVR, PXDN, PYGL, QPCT, QSOX1, RAB14, RAB1A, RAB7A, RAC1, RACK1, RAN, RANBP1, RAPGEF6, RARRES1, RBAK, RBBP4, RBM39, RBMX, RBP4, REG4, RELT, REN, RIPK2, RMDN3, RNASET2, RNF114, ROCK2, RP1L1, RPA1, RPE, RPL29, RPLP2, RPS18, RTP3, RUVBL1, S100A10, S100A11, S100A14, S100A16, S100A4, S100A7, S100A9, S100P, SAA2, SBSN, SCG5, SCNN1D, SDC4, SDCBP, SDF4, SEMA3A, SEMA3B, SEMA3C, SEMA4B, SEMA4C, SEMA5A, SEMA7A, SEMG1, SEMG2, SEPTIN6, SEPTIN7, SERBP1, SERF2, SERPINA1, SERPINA11, SERPINA3, SERPINB1, SERPINB12, SERPINB3, SERPINB5, SERPINE1, SERPINE2, SERPINI1, SETD4, SF1, SF3A3, SF3B1, SF3B2, SFN, SFPQ, SGCD, SGCE, SH3BGRL3, SHANK1, SHISA5, SLC25A25, SLC39A10, SLC44A1, SLC9A5, SLPI, SMC1A, SMOC1, SNRPA, SNRPC, SNRPF, SOD3, SOX5, SP1, SPINK4, SPINT1, SPINT2, SPON1, SPRING1, SPTBN1, SPTBN2, SRP9, SRPX2, SRRM1, SRRM2, SRSF2, SRSF3, SS18, SSH3, ST13, ST14, STC2, STIP1, STMN1, STMN2, STRADA, STRAP, SUMO2, SYNCRIP, TAGLN2, TALDO1, TAPBPL, TARS1, TBC1D10C, TBCA, TCN2, TCOF1, TES, TEX9, TF, TFF1, TFF2, TFPI, TGFBI, TGM1, TGM3, TIMM13, TIMP1, TIMP2, TIMP3, TIMP4, TINAGL1, TKT, TLN1, TMED10, TMED4, TMEM59, TMSB4X, TNC, TNFRSF11B, TNFRSF12A, TOM1, TP73, TPD52L2, TPI1, TPM2, TPM3, TPM4, TPT1, TRAF3IP2, TRANK1, TRIM64B, TRIR, TRPA1, TSC22D1, TSSK4, TUBA1C, TUBB4B, TUBGCP2, TWSG1, TXN, TXNDC5, TXNRD1, U2AF2, UBAP2L, UBB, UBE2D3, UBE2I, UBE2S, UBE2V1, UBL5, UBR2, UGDH, ULBP2, ULBP3, UXS1, VCL, VCP, VEGFA, VIL1, VWA1, VWA2, WASHC3, WASHC5, WDR1, WDR62, XRCC5, XRCC6, XYLT1, YBX1, YTHDF2, YTHDF3, YWHAB, YWHAE, YWHAG, YWHAH, YWHAQ, YWHAZ, ZC3H12C, ZNF207, ZNF226, ZNF418, ZNF831, ZNF852, ZSCAN5B

Column: pr2c00551_si_005.xlsx-DPE_results-Gene_names
Caption: pr2c00551_si_005.xlsx
Genes (259): ACTN4, ADAM10, ADAM9, ADM, AHCY, ALDOA, ANXA1, ANXA2, AOC1, APLP2, APOD, APP, AREG, B2M, B4GALT4, BMP4, BMP7, C6orf15, CA12, CA9, CALU, CAP1, CAT, CCK, CCL20, CCL24, CCN2, CDCP1, CDH1, CDH3, CEMIP, CFB, CFD, CFL1, CHID1, CLSTN1, CLSTN3, CLU, COL1A1, COL1A2, COL4A2, COL6A1, CPE, CST3, CST6, CTSB, CTSD, CTSH, CTSL, CTSV, CXCL1, CXCL3, DAG1, DCD, DDR1, DKK1, DKK3, DKK4, DNAJB11, DSG1, DSG2, DSP, ECM1, EEF1A1, EEF2, EFNA1, EFNB1, ENO1, EPCAM, EPHA2, EPHB2, EPHB3, EZR, F11R, FABP1, FAM3C, FAT1, FGF19, FGFBP1, FSTL3, FUBP1, FUS, GALNT1, GALNT2, GANAB, GAPDH, GAS6, GDF15, GGH, GLG1, GM2A, GPC1, GPX3, GRN, H2BC5, H3-3B, H4C8, HLA-A, HNRNPA1, HNRNPA2B1, HNRNPC, HNRNPF, HNRNPK, HSP90AA1, HSP90AB1, HSPA1A, HSPA5, HSPA8, HSPD1, HSPG2, IDH1, IGFBP2, IGFBP3, IGFBP4, ILF3, JAG1, JUP, KIAA0319L, KLK10, KLK6, KLK7, KLK8, KRT18, LAMA1, LAMA3, LAMA5, LAMB1, LAMB3, LAMC1, LAMC2, LASP1, LCN2, LDHA, LDHB, LDLR, LFNG, LGALS3, LGALS4, LGMN, LIPG, LMAN2, LMNA, LSR, LTBP1, LYZ, MELTF, MET, METRNL, MFGE8, MGAT5, MIA, MICA, MINPP1, MMP1, MMP14, MMP15, MMP7, MSLN, NBL1, NECTIN2, NEO1, NOMO3, NOTUM, NPC2, NPM1, NRCAM, NUCB1, NUCB2, NUCLEOLIN, OAF, P4HB, PAM, PCBP1, PCNA, PCSK5, PCSK9, PDIA3, PFN1, PGAM1, PGK1, PI3, PKM, PLAT, PLAU, PLOD1, PLOD3, PLSCR4, PLTP, PPIA, PPIB, PRAP1, PRDX1, PRSS22, PSAP, PSMB1, PTK7, PTPRF, PTPRK, PVR, PXDN, QPCT, QSOX1, RAB1A, RAC1, REG4, REN, RNASET2, SBSN, SCG5, SDC4, SDCBP, SDF4, SEMA3A, SEMA3B, SEMA3C, SEMA4B, SEMA5A, SEMA7A, SERPINA1, SERPINB1, SERPINE1, SERPINE2, SERPINI1, SF1, SFN, SFPQ, SLPI, SMOC1, SOD3, SPINT1, SPINT2, SPON1, ST13, ST14, STC2, STIP1, TAGLN2, TCN2, TF, TGFBI, TIMP1, TIMP2, TINAGL1, TKT, TNFRSF12A, TPI1, TPT1, TUBB4B, TWSG1, TXN, UBB, ULBP2, ULBP3, VCL, VEGFA, VWA2, YWHAE, YWHAG, YWHAZ

Column: pr2c00551.nxml--gene; pr2c00551.nxml--protein
Caption: proteins that are preferentially secreted by AKPS organoids in metastasis formation is highlighted in **Table 1**  Overview of Selected Proteins That Are Preferentially Secreted by AKPS Organoids and Their Roles in Metastatic ProcessesDKK3DKK4NOTUMFGF19ULBP2SERPINI1NGALKLK6IGFBP4
Genes (9): DKK3, DKK4, FGF19, IGFBP4, KLK6, LCN2, NOTUM, SERPINI1, ULBP2
